Source: Rummagene, which extracts columns of genes from supplementary tables. Genes are given as human symbols even where the study used another organism, and not in the table's order.

Genes (7): MYO18B IDH1 EGFR RBM27 TP53 PRRC2A FLNB
Column: msb201268.pdf-41-Unnamed_1

Genes (17): CDK11A RELA PRKCI MTCL1 MET FLG LRRK2 AHNAK FLT4 TP53 CTNNB1 KMT2A FOXO3 BOD1L1 KDR MYBL2 G6PD
Column: msb201268.pdf-42-ABL1

Genes (8): NUAK2 STK3 RPS6KB1 CSNK1E PAK2 CSNK2B CHUK PIM1
Column: msb201268.pdf-50-FER

Genes (5): CHAT NUMB PEBP1 PPP1R14A YWHAB
Column: msb201268.pdf-51-Unnamed_0

Paper: PMC3564258
